Gene lists read by software from the paper's tables and supplementary files (Rummagene). Names were converted to human gene symbols, whatever the organism studied; row order is not kept.

Genes (16): CD36, CD68, FABP1, FASN, GAPDH, GHSR, INSR, LPL, NPY, NR3C1, POMC, SLC27A1, SLC27A5, SLC2A2, SLC2A4, YWHAZ
Column: pone.0088904.s003.doc-0-Unnamed_0
Caption: Germany in a 10 µl total reaction volume. Primer sequences used are listed in **Table S2**  Sequences of mouse specific primers used in real-time PCR analysis1. (DOC)  Click here for additional data file

Paper: PMC3919831
